Paper: PMC10835048
Gene lists read by software from the paper's tables and supplementary files (Rummagene). Names were converted to human gene symbols, whatever the organism studied; row order is not kept.

Column: pnas.2313589121.sapp.pdf-7-Gene
Genes (86): AARD ABCC5 ABCF3 ABRA ACAP2 ACTL6A ACTRT3 ADAMTSL4 ADCK5 ADCY8 ADGRB1 ADIPOQ AGO2 AHRR AHSG ALG3 ANGPT1 ANKRD46 ANO1 ANXA13 ANXA9 AP2M1 APOD ARC ARHGAP39 ARL14 ARNT ASAP1 ATAD2 ATP11B ATP13A3 ATP13A4 ATP13A5 ATP6V1C1 AZIN1 B3GALNT1 B3GNT5 BAALC BCHE BCL6 BDH1 BNIPL BOP1 BRD9 C1orf56 C3orf70 C3orf80 C8orf33 C8orf76 C8orf82 CAMK2N2 CCDC127 CCDC166 CCDC39 CCDC50 CCND1 CCNE2 CDC42SE1 CDH17 CEP19 CEP72 CERS2 CFAP418 CGN CHRAC1 CHRD CLCN2 CLDN1 CLDN11 CLDN16 CLPTM1L COL14A1 COL22A1 COLEC10 COMMD5 COX6C CPN2 CPQ CPSF1 CRYGS CSMD3 CTHRC1 CTSK CTSS ERICH5 PASD1

Column: pnas.2313589121.sapp.pdf-8-Unnamed_3
Genes (69): DYNLT2B RRM2B RSPO2 RTP1 RTP2 RTP4 RUNX1T1 SAMD12 SAMD7 SCHIP1 SCNM1 SCRIB SCRT1 SCX SDC2 SDHA SEC62 SELENBP1 SEMA6C SENP2 SENP5 SERPINI1 SERPINI2 SETDB1 SHANK2 SHARPIN SI SKIL SLA SLC12A7 SLC25A32 SLC2A2 SLC30A8 SLC39A4 SLC45A4 SLC51A SLC52A2 SLC6A18 SLC6A19 SLC7A14 SLC9A3 SLITRK3 SLURP1 SMC4 SMCO1 SNTB1 SNX27 SNX31 SOX2 SPAG1 SPATA16 SPATC1 SPTSSB SQLE SST ST3GAL1 ST6GAL1 STK3 SV2A SYBU TAF2 TARS2 TATDN1 TBC1D31 TBCCD1 TBL1XR1 TERT TFRC TG

Column: pnas.2313589121.sapp.pdf-8-Unnamed_5
Genes (81): CATSPERQ CCN4 GFUS NTAQ1 THEM6 THPO TIGD5 TIPE2 TM4SF19 TMEM207 TMEM212 TMEM41A TMEM44 TMEM65 TMEM67 TMEM71 TMEM74 TMOD4 TNFRSF11B TNFSF10 TNIK TNK2 TONSL TOP1MT TP53INP1 TP63 TPPP TPRG1 TRA2B TRAPPC9 TRHR TRIB1 TRIM59 TRIP13 TRIQK TRPS1 TSNARE1 TSPYL5 TTC14 TUFT1 TYW2 UBR5 UBXN7 UQCRB USP13 UTP23 UTS2B VPS13B VPS28 VPS72 VPS8 VWA5B2 WDR49 WDR53 XXYLT1 YEATS2 YWHAZ ZBBX ZC3H3 ZDHHC11 ZDHHC11B ZDHHC19 ZFAT ZFP41 ZFPM2 ZHX1 ZHX2 ZMAT3 ZNF16 ZNF250 ZNF251 ZNF34 ZNF517 ZNF572 ZNF623 ZNF639 ZNF687 ZNF696 ZNF7 ZNF706 ZNF707
